Source: Rummagene, which extracts columns of genes from supplementary tables. Genes are given as human symbols even where the study used another organism, and not in the table's order.

Genes (636): ABCB8, ABHD2, ABI3BP, ABLIM2, ABO, ACADSB, ACKR2, ACOX1, ACTR10, ACTR3C, ADA2, ADCY4, ADCY9, ADGRG7, ADO, ADTRP, ALDH3A2, ALKBH7, ALPK3, ANAPC4, ANK3, ANKRD13D, ANKRD6, ANO2, ANO5, AP3D1, APEX1, APPBP2, APPL2, ARAP3, ARHGAP45, ARHGDIB, ARID3B, ARID4B, ARL6IP6, ARMC10, ARPC3, ASAH1, ASTE1, ATF3, ATL2, ATP23, ATPAF2, ATRIP, AUP1, AZI2, B3GALNT1, B3GALT9, B3GNT8, BAIAP3, BATF3, BBX, BCL2L11, BCR, BEST4, BFSP1, BIN2, BMF, BMP4, BPI, BRI3BP, BUB3, C17orf75, C2CD3, C5AR1, CA6, CABP1, CACNA1D, CACNA2D2, CAMKMT, CAMTA2, CANX, CAPN1, CASP10, CASP8, CAST, CC2D2A, CCDC167, CCDC180, CCDC25, CCDC71, CCER2, CCND3, CCNE2, CCT5, CD209, CD274, CD300LD, CD37, CD83, CDHR3, CDK2AP1, CDON, CENPF, CEP19, CEP41, CERK, CERS3, CETP, CFAP20, CFAP418, CHD6, CHST2, CIMAP1A, CIRBP, CLCF1, CLCN6, CLEC2A, CLEC2L, CLMN, CMPK2, CNOT6, COMMD10, COPA, COQ5, COQ7, COX7A2L, COX8A, CPLANE1, CPLANE2, CRYZ, CTNNBL1, CTNND1, CYB5R3, CYGB, CYTIP, DBI, DCAF8, DDT, DDTL, DDX54, DEAF1, DEDD2, DERL1, DHRS4L2, DICER1, DIMT1, DIP2C, DIPK2A, DLG5, DLK1, DMAP1, DNAH11, DNAH7, DNAJA4, DPP3, DPY19L4, DRC4, DST, DYNC1I1, DYNLL1, DYNLL2, E4F1, EBPL, EDAR, EEA1, EEFSEC, EFCAB7, EIF4E2, ELFN2, ELP2, EMC1, EMID1, ENHO, EPSTI1, ERBB2, ERBIN, ERC1, ERGIC3, ERI1, ERP27, ESR1, ESYT1, EVA1C, EXOSC5, F12, F5, FAF1, FAIM, FAM161A, FAM174C, FAM178B, FAM209A, FAM216A, FAM3D, FARSB, FAS, FAU, FBH1, FBLL1, FBXL4, FBXO42, FCMR, FES, FEZ1, FLT4, FMO5, FPGS, FRMD4A, FRS3, FTO, GAB2, GALNT1, GCK, GCSAM, GFUS, GGCX, GGPS1, GIMAP5, GMPS, GNA13, GORASP2, GOT2, GPA33, GPAT2, GPATCH1, GPHN, GPN3, GPR132, GPR35, GPR68, GTSF1, HACL2, HBM, HEMK1, HLA-A, HLA-DRA, HLA-F, HLA-G, HMBOX1, HMGCR, HMGN1, HMGXB3, HNRNPUL1, HPGDS, HSD17B8, HSPA8, HTRA2, HYCC1, IARS1, ICA1L, ID2, IFI27L1, IFI27L2, IFNAR2, IFT38, IGF2, IGSF9, IL15RA, IL17RE, INAVA, INCA1, INO80, INTS1, INTS12, INTS8, IPO11, IPO9, IRF1, IRF3, ITGA4, JUND, KDM7A, KIF1C, KIF2A, KLHL26, KLHL5, KRT2, LANCL1, LARGE2, LASP1NB, LENG1, LINS1, LLGL1, LRCH1, LRRC40, LRRFIP1, LRWD1, LSM4, LSS, LYN, LZTFL1, MAFK, MAP3K4, MAPK14, MAPK6, MCEMP1, MCHR1, MEAK7, MECOM, MED27, MFN2, MFNG, MFSD1, MGP, MICALL2, MIF, MIGA2, MIIP, MIPEP, MISP3, MKRN2, MLEC, MME, MOGS, MRPL1, MRPS33, MS4A1, MS4A7, MTFP1, MTIF3, MTMR12, MTMR3, MTMR4, MTOR, MTRFR, MVB12B, MYO15A, MYO1B, NABP2, NACA, NACC1, NAMPT, NAPEPLD, NARS2, NAT1, NAT9, NCF1, NCSTN, NDUFB9, NEDD1, NEK11, NEK7, NFAM1, NFIB, NFKBIA, NHERF1, NIN, NLGN2, NME7, NOSIP, NOTCH4, NPL, NR1D1, NRGN, NRROS, NUBP1, NUCKS1, NUDT2, NUP54, OCIAD1, ODAD1, ODAD4, ODR4, OLA1, OSER1, OXA1L, P2RY2, P3H1, PAFAH1B2, PAIP2B, PAK1, PAK2, PALLD, PANK3, PAPLN, PARP3, PBRM1, PCDHGB6, PCGF6, PCM1, PCNP, PCSK5, PCSK7, PDCD1, PDCD7, PDE4B, PDGFA, PDHB, PDK1, PDP1, PDRG1, PECR, PELI3, PEX11A, PGAP3, PHETA1, PHF1, PHF5A, PIGM, PITPNB, PLA2G6, PLEKHA8, PLEKHG6, PLIN1, PLXDC1, PM20D1, POLD2, POLDIP2, POLR2D, POLR2J, POM121, PPM1B, PPP2CA, PPP2R1B, PPP4R4, PRCC, PRR12, PRRG2, PRSS3, PSMB9, PTPRO, QSOX2, RAB11A, RACGAP1, RAD23A, RAD54L, RAD54L2, RAF1, RAI1, RASA4B, RASL11A, RBBP6, RBMS1, RCC1, RDX, RER1, RERE, RFC3, RGS3, RHPN2, RIBC2, RIC8B, RIN2, RIPOR2, RLF, RMND5B, RNF123, RNF138, RNF149, RNF217, RNFT1, ROPN1L, RPH3A, RPL10A, RPL29, RPL3, RPL8, RPRD2, RPS6KB1, RPS8, RSAD1, RSAD2, RUFY4, RUMY2, RUNDC3A, RUNX1, SACK1A, SAMHD1, SARDH, SARS2, SCFD1, SCGB3A1, SEC14L4, SEC23IP, SEC63, SEL1L, SEMA4A, SGMS1, SH2B3, SH2D3C, SH3TC2, SIK1, SIMC1, SIN3B, SLAMF8, SLAMF9, SLC12A9, SLC13A4, SLC22A3, SLC22A5, SLC25A17, SLC25A36, SLC26A2, SLC31A1, SLC3A1, SLC41A1, SLC44A2, SLC45A1, SLC45A3, SLC47A1, SLC6A6, SLC9A9, SLCO4C1, SLFN5, SLTM, SMAD5, SMC1B, SMCHD1, SMNDC1, SNRPD3, SNRPF, SNX19, SNX21, SORT1, SP3, SPARC, SPATA6, SPINT1, SPRED2, SPRN, SPTA1, SREK1IP1, SRGAP2C, ST13, ST7, STAT5A, STEAP3, STK4, STMP1, STON2, STXBP1, STYXL1, SYDE1, SYNGR1, TAB1, TADA1, TAF4, TAF6L, TANK, TAP1, TAPT1, TARS2, TATDN1, TBXAS1, TEP1, TEX29, TFAM, TFCP2, TFG, THOC1, THRA, TIMM44, TLR10, TM2D2, TM9SF2, TMEM147, TMEM184A, TMEM198, TMEM268, TMEM40, TMEM86A, TMF1, TMTC1, TNFRSF10A, TNFRSF1A, TNXB, TOM1, TP53INP1, TPSB2, TRAM1, TRAPPC2L, TRIB1, TRIM32, TRMT10C, TRUB1, TSLIG2, TSPYL5, TST, TTC16, TTC31, TTC33, TTC9C, TTL, TTLL12, TTLL9, TUBB4A, TXLNB, TYROBP, TYW2, TYW3, UBAP1L, UBE2D1, UBE2K, UBE2Q2, UBN1, UBR4, UCKL1, UNC119B, UNK, UPF2, USP12, USP13, VASH1, VOPP1, VWF, WASHC2A, WDR37, WDR73, WIPI2, XCR1, XKR9, XPNPEP3, YBEY, YTHDF3, ZBTB38, ZBTB4, ZBTB7C, ZBTB9, ZDHHC24, ZFP57, ZMYND15, ZNF142, ZNF236, ZNF251, ZNF263, ZNF283, ZNF32, ZNF322, ZNF334, ZNF34, ZNF485, ZNF551, ZNF555, ZNF557, ZNF574, ZNF577, ZNF580, ZNF644, ZNF649, ZNF652, ZNF74, ZNF853, ZNF865, ZSCAN2, ZSCAN5A
Column: ijmsv22p1344s7.xlsx-PAH_eQTLGen_smr-probeID

Genes (642): ABCB8, ABHD2, ABI3BP, ABLIM2, ABO, ACADSB, ACBD6, ACOX1, ACTR10, ACTR3C, ADA2, ADCY4, ADCY9, ADGRG7, ADO, ADTRP, ALDH3A2, ALKBH7, ALPK3, ANAPC4, ANK3, ANKRD13D, ANKRD6, ANO2, ANO5, AP3D1, APEX1, APPBP2, APPL2, ARAP3, ARHGAP45, ARHGDIB, ARID3B, ARID4B, ARL6IP6, ARMC10, ARPC3, ASAH1, ASTE1, ATF3, ATL2, ATP23, ATPAF2, ATRIP, AUP1, AZI2, B3GALNT1, B3GNT8, BAIAP3, BATF3, BBX, BCL2L11, BCR, BEST4, BFSP1, BIN2, BMF, BMP4, BPI, BRI3BP, BUB3, C17orf75, C2CD3, C5AR1, CA6, CABP1, CACNA1D, CACNA2D2, CAMKMT, CAMTA2, CANX, CAPN1, CASP10, CASP8, CAST, CC2D2A, CCDC167, CCDC180, CCDC25, CCDC71, CCL3L3, CCL4L1, CCND3, CCNE2, CCT5, CD209, CD274, CD300LD, CD37, CD83, CDHR3, CDK2AP1, CDON, CENPF, CEP19, CEP41, CERK, CERS3, CETP, CFAP20, CFAP418, CHD6, CHST2, CIMAP1A, CIRBP, CLCF1, CLCN6, CLEC2A, CLEC2L, CLMN, CMPK2, CNOT6, COMMD10, COPA, COQ5, COQ7, COX7A2L, COX8A, CPLANE1, CPLANE2, CRYZ, CTNNBL1, CTNND1, CYB5R3, CYGB, CYTIP, DBI, DCAF8, DDT, DDTL, DDX54, DEAF1, DEDD2, DERL1, DHRS4L2, DICER1, DIMT1, DIP2C, DIPK2A, DLG5, DLK1, DMAP1, DNAH11, DNAH7, DNAJA4, DPP3, DPY19L4, DRC4, DST, DYNC1I1, DYNLL1, E4F1, EBPL, EDAR, EEA1, EEFSEC, EFCAB7, EIF4E2, ELFN2, ELP2, EMC1, EMID1, ENHO, EPSTI1, ERBB2, ERBIN, ERC1, ERGIC3, ERI1, ERP27, ESR1, ESYT1, EVA1C, EXOSC5, F12, F5, FAF1, FAIM, FAM161A, FAM174C, FAM178B, FAM209A, FAM216A, FAM3D, FARSB, FAS, FAU, FBH1, FBLL1, FBXL4, FBXO42, FCMR, FES, FEZ1, FLT4, FMO5, FPGS, FRMD4A, FRS3, FTO, GAB2, GALNT1, GCK, GCSAM, GFUS, GGCX, GGPS1, GIMAP5, GMPS, GNA13, GORASP2, GOT2, GPA33, GPAT2, GPATCH1, GPHN, GPN3, GPR132, GPR35, GPR68, GTSF1, H2BC17, HACL2, HBM, HEMK1, HLA-A, HLA-DRA, HLA-F, HLA-G, HMBOX1, HMGCR, HMGN1, HMGXB3, HNRNPUL1, HPGDS, HSD17B8, HSPA8, HTRA2, HYCC1, IARS1, ICA1L, ID2, IFI27L1, IFI27L2, IFNAR2, IFT38, IGF2, IGSF9, IL15RA, IL17RE, INAVA, INCA1, INO80, INTS1, INTS12, INTS8, IPO11, IPO9, IRF1, IRF3, ITGA4, JUND, KDM7A, KIF1C, KIF2A, KLHL26, KLHL5, KRT2, LANCL1, LARGE2, LASP1NB, LENG1, LINS1, LLGL1, LRCH1, LRRC40, LRRFIP1, LRWD1, LSM4, LSS, LYN, LZTFL1, MAFK, MAP3K4, MAPK14, MAPK6, MCEMP1, MCHR1, MEAK7, MECOM, MED27, MFN2, MFNG, MFSD1, MGP, MICALL2, MIF, MIGA2, MIIP, MIPEP, MKRN2, MLEC, MME, MOGS, MRPL1, MRPL45, MRPS21, MRPS33, MS4A1, MS4A7, MTFP1, MTIF3, MTMR12, MTMR3, MTMR4, MTOR, MTRFR, MVB12B, MYO15A, MYO1B, NABP2, NACA, NACC1, NAMPT, NAPEPLD, NARS2, NAT1, NAT9, NCF1, NCSTN, NDUFB9, NEDD1, NEK11, NEK7, NFAM1, NFIB, NFKBIA, NHERF1, NIN, NLGN2, NME7, NOSIP, NOTCH4, NPL, NR1D1, NRGN, NRROS, NUBP1, NUCKS1, NUDT2, NUDT3, NUP54, OCIAD1, ODAD1, ODAD4, ODR4, OLA1, OSER1, OXA1L, P2RY2, P3H1, PAFAH1B2, PAIP2B, PAK1, PAK2, PALLD, PANK3, PAPLN, PARP3, PBRM1, PCDHGB6, PCGF6, PCM1, PCNP, PCSK5, PCSK7, PDCD1, PDCD7, PDE4B, PDGFA, PDHB, PDK1, PDP1, PDRG1, PECR, PELI3, PEX11A, PGAP3, PHETA1, PHF1, PHF5A, PIGM, PITPNB, PLA2G6, PLEKHA8, PLEKHG6, PLIN1, PLXDC1, PM20D1, POLD2, POLDIP2, POLR2D, POLR2J, POM121, PPM1B, PPP2CA, PPP2R1B, PPP4R4, PRCC, PRORP, PRR12, PRRG2, PRSS3, PSMB3, PSMB9, PTPRO, QSOX2, RAB11A, RACGAP1, RAD23A, RAD54L, RAD54L2, RAF1, RAI1, RASA4B, RASL11A, RBBP6, RBM15B, RBMS1, RCC1, RDX, RER1, RERE, RFC3, RGS3, RHPN2, RIBC2, RIC8B, RIN2, RIPOR2, RLF, RMND5B, RNF123, RNF138, RNF149, RNF217, RNFT1, ROPN1L, RPH3A, RPL10A, RPL29, RPL3, RPL8, RPRD2, RPS6KB1, RPS8, RSAD1, RSAD2, RUFY4, RUMY2, RUNDC3A, RUNX1, SACK1A, SAMHD1, SARDH, SARS2, SCFD1, SCGB3A1, SEC14L4, SEC23IP, SEC63, SEL1L, SEMA4A, SGMS1, SH2B3, SH2D3C, SH3TC2, SIK1, SIMC1, SIN3B, SLAMF8, SLAMF9, SLC12A9, SLC13A4, SLC22A3, SLC22A5, SLC25A17, SLC25A36, SLC26A2, SLC31A1, SLC3A1, SLC41A1, SLC44A2, SLC45A1, SLC45A3, SLC47A1, SLC6A6, SLC9A9, SLCO4C1, SLFN5, SLTM, SMAD5, SMC1B, SMCHD1, SMNDC1, SNRPD3, SNRPF, SNX19, SNX21, SORT1, SP3, SPARC, SPATA6, SPINT1, SPRED2, SPRN, SPTA1, SREK1IP1, SRGAP2C, SRXN1, ST13, ST7, STAT5A, STEAP3, STK4, STMP1, STON2, STXBP1, STYXL1, SYDE1, SYNGR1, TAB1, TADA1, TAF4, TAF6L, TANK, TAP1, TAPT1, TARS2, TATDN1, TBXAS1, TEP1, TEX29, TFAM, TFCP2, TFG, THOC1, THRA, TIMM44, TLR10, TM2D2, TM9SF2, TMEM147, TMEM184A, TMEM198, TMEM268, TMEM40, TMEM86A, TMF1, TMTC1, TNFRSF10A, TNFRSF1A, TNXB, TOM1, TP53INP1, TPSB2, TRAM1, TRAPPC2L, TRIB1, TRIM32, TRMT10C, TRUB1, TSLIG2, TSPYL5, TST, TTC16, TTC31, TTC33, TTC9C, TTL, TTLL12, TTLL9, TUBB4A, TXLNB, TYROBP, TYW1B, TYW2, TYW3, UBAP1L, UBE2D1, UBE2K, UBE2Q2, UBN1, UBR4, UCKL1, UNC119B, UNK, UPF2, USP12, USP13, VASH1, VOPP1, VWF, WDR37, WDR73, WIPI2, XCR1, XKR9, XPNPEP3, YBEY, YTHDF3, ZBTB38, ZBTB4, ZBTB7C, ZBTB9, ZDHHC24, ZFP57, ZMYND15, ZNF142, ZNF236, ZNF251, ZNF263, ZNF283, ZNF32, ZNF322, ZNF334, ZNF34, ZNF485, ZNF551, ZNF555, ZNF557, ZNF574, ZNF577, ZNF580, ZNF644, ZNF649, ZNF652, ZNF74, ZNF853, ZNF865, ZSCAN2, ZSCAN5A
Column: ijmsv22p1344s7.xlsx-PAH_eQTLGen_smr-Gene

Genes (217): ACACB, ACADS, ACTR10, ACTR3C, ADAT2, ALDH3A2, AMZ1, ANAPC4, ANO2, ANO5, AP3D1, APBA2, APRT, ARMC2, ART5, ATF6B, ATP23, ATPAF2, B3GNT8, BCL7B, BCR, BHMT2, BRIP1, C17orf114, C2CD2, C4B, C9orf43, CARF, CAST, CAV3, CCNE2, CD300LD, CDH15, CEACAM3, CEP19, CEP85, CFAP210, CMBL, COQ5, COQ7, CPLANE2, CRAT, CRIPTO, CRYZ, CST2, CUL7, CYP2C8, DAXX, DCAF4, DDTL, DHX34, DNAJC3, DPP3, DPY19L4, DRC4, EBF2, EBPL, EIF4E2, EMC1, ENDOD1, EPN3, ERI1, ERP27, FAM174C, FAM193B, FBN3, FES, FGG, FLACC1, FLOT1, FPGS, FSTL4, GAD1, GGPS1, GMPPB, GOT2, GPAT2, GPR132, GSTA1, GSTA2, GSTT2B, GSTZ1, GTF2IRD2, GTSF1, GUF1, HLA-F, HNRNPUL1, HSD17B8, HUS1, IFI27L2, IFNAR2, INTS12, INTS8, KBTBD12, KCNS3, LANCL1, LBX2, LEKR1, LINS1, LMOD1, LRWD1, MEIS3, MGP, MIF, MISP3, MRPL23, MS4A14, MSH4, MSH6, MYO7B, NARS1, NARS2, NBEAL1, NPLOC4, NPNT, NRM, NRP2, NSA2, NTM, NUDT2, NUP50, NUP54, OCIAD1, OSER1, OTOGL, OTUD7A, PALM3, PALS2, PARP4, PCDHA10, PCM1, PDHB, PDSS1, PEMT, PGAP3, PGGT1B, PIGX, PKD2L1, PLA2G6, PLEKHG7, PLGLB1, PLIN5, PLOD2, PLXNB2, PM20D1, PMEL, PNRC2, PPP2R3C, PRR12, PRR5L, PSMB9, PXK, PYROXD1, RAB29, RAB6B, RARS1, RNF207, RPH3A, RPL10A, RPL8, RPS8, RSPO4, SARS2, SCFD1, SCN3A, SENP7, SGSM1, SH3GL3, SH3TC2, SHANK3, SIRT3, SLC19A1, SLC22A5, SLC25A17, SLC52A3, SLC6A6, SMAD5, SNAP47, SNRPF, SNX19, SPC25, SPINK5, SRGAP2C, SRSF10, STAT4, STMP1, STPG1, TAPBP, TEP1, TICRR, TIGD7, TM4SF1, TMEM150C, TMEM268, TMX1, TPBG, TPSD1, TRIM35, TRIM65, TSEN15, TTC22, TTC9C, UMODL1, UPP1, WDR73, XKR9, XPNPEP3, ZDHHC5, ZFP57, ZNF180, ZNF251, ZNF280D, ZNF334, ZNF34, ZNF436, ZNF517, ZNF577
Column: ijmsv22p1344s7.xlsx-PAH_Lung_GTEx_V8_smr-probeID

Genes (215): ACACB, ACADS, ACTR10, ACTR3C, ADAT2, ALDH3A2, AMZ1, ANAPC4, ANO2, ANO5, AP3D1, APBA2, APRT, ARMC2, ART5, ATF6B, ATP23, ATPAF2, B3GNT8, BCL7B, BCR, BHMT2, BRIP1, C2CD2, C4B, C9orf43, CARF, CAST, CAV3, CCNE2, CD300LD, CDH15, CEACAM3, CEP19, CEP85, CFAP210, CMBL, COQ5, COQ7, CPLANE2, CRAT, CRIPTO, CRYZ, CST2, CUL7, CYP2C8, DAXX, DCAF4, DDTL, DHX34, DNAJC3, DPP3, DPY19L4, DRC4, EBF2, EBPL, EIF4E2, EMC1, ENDOD1, EPN3, ERI1, ERP27, FAM174C, FAM193B, FBN3, FES, FGG, FLACC1, FLOT1, FPGS, FSTL4, GAD1, GGPS1, GMPPB, GOT2, GPAT2, GPR132, GSTA1, GSTA2, GSTT2B, GSTZ1, GTF2IRD2, GTSF1, GUF1, HLA-F, HNRNPUL1, HSD17B8, HUS1, IFI27L2, IFNAR2, INTS12, INTS8, KBTBD12, KCNS3, LANCL1, LBX2, LEKR1, LINS1, LMOD1, LOC102723407, LRWD1, MEIS3, MGP, MIF, MRPL23, MS4A14, MSH4, MSH6, MYO7B, NARS1, NARS2, NBEAL1, NPLOC4, NPNT, NRM, NRP2, NSA2, NTM, NUDT2, NUP50, NUP54, OCIAD1, OSER1, OTOGL, OTUD7A, PALM3, PARP4, PCDHA10, PCM1, PDHB, PDSS1, PEMT, PGAP3, PGGT1B, PIGX, PKD2L1, PLA2G6, PLEKHG7, PLGLB1, PLIN5, PLOD2, PLXNB2, PM20D1, PMEL, PNRC2, PPP2R3C, PRR12, PRR5L, PSMB9, PXK, PYROXD1, RAB29, RAB6B, RARS1, RNF207, RPH3A, RPL10A, RPL8, RPS8, RSPO4, SARS2, SCFD1, SCN3A, SENP7, SGSM1, SH3GL3, SH3TC2, SHANK3, SIRT3, SLC19A1, SLC22A5, SLC25A17, SLC52A3, SLC6A6, SMAD5, SNAP47, SNRPF, SNX19, SPC25, SPINK5, SRGAP2C, SRSF10, STAT4, STMP1, STPG1, TAPBP, TEP1, TICRR, TIGD7, TM4SF1, TMEM150C, TMEM268, TMX1, TPBG, TPSD1, TRIM35, TRIM65, TSEN15, TTC22, TTC9C, UMODL1, UPP1, WDR73, XKR9, XPNPEP3, ZDHHC5, ZFP57, ZNF180, ZNF251, ZNF280D, ZNF334, ZNF34, ZNF436, ZNF517, ZNF577
Column: ijmsv22p1344s7.xlsx-PAH_Lung_GTEx_V8_smr-Gene

Genes (230): ACOX1, ACTR10, ADA2, ADO, ALDH2, ANAPC4, ANGEL1, ANK3, ANO5, APPL2, APRT, ARRB2, ASB7, ATP23, ATPAF2, ATRIP, BAIAP3, BBS1, CA6, CAST, CBX1, CCDC180, CD300LD, CD320, CDC25B, CDK2AP1, CEP97, CERK, CERKL, CHP1, CHST2, CLEC2L, CLEC4G, CLMN, CNNM2, COMMD10, COPA, COQ5, COQ7, CPLANE2, CRYZ, CYB5R3, CYGB, CYP4F3, DCAF4, DDT, DDTL, DDX39B, DEAF1, DGCR6L, DICER1, DIP2C, DNAAF5, DPP3, DPP7, EBPL, EEFSEC, ELP2, EMC8, EPSTI1, ERCC6L2, ERI1, ERP27, EVA1C, F5, FAM174C, FAM185A, FAM216A, FBH1, FBXO42, FRMD4A, GGPS1, GIMAP4, GMPPB, GOT2, GPN3, GTF2IRD2, HEMK1, HLA-B, HLA-F, HMGXB3, HPCAL1, HS3ST3B1, HSPBAP1, HTRA2, HYCC1, IFI27L1, IFI27L2, IFNAR1, IFNAR2, IL15RA, IL17RE, INAFM1, IPO8, ITGA4, ITGA9, KANK1, KCNN4, KIAA1328, KLF2, LBX2, LCLAT1, LEPROTL1, LINS1, LSM4, LSS, MAPK8, MCHR1, MED27, MFNG, MIER2, MIF, MIF4GD, MIGA2, MKRN2, MNDA, MRPL23, MTRFR, MVB12B, NARS2, NCSTN, NDEL1, NDUFB9, NEDD1, NEK11, NLRC3, NME7, NPLOC4, NSA2, NSUN7, NUCKS1, NUDT2, OCIAD1, OSER1, PAK1, PCM1, PDCD1, PDHB, PELI3, PIGM, PLEKHA8, PLGLB1, PLOD1, PLXDC1, PM20D1, PPP2R2D, PPP2R5C, PPT1, PREX1, PRORP, PRR12, PRRG4, PSMB9, RAB29, RALGAPA2, RASA4, RERE, RFXANK, RIBC2, RNFT1, RPH3A, RPL21, RPL8, RPS6KB1, RPS8, RTCA, RTL10, RUFY4, RUNDC3A, SACK1A, SARDH, SARS2, SCFD1, SCIMP, SEMA4A, SIN3B, SIRPD, SIRT3, SLC22A1, SLC22A5, SLC41A1, SLCO4C1, SLFN5, SNRPF, SNX19, SRPK2, STK32C, STK4, SUMO1, SYNGR1, TAP1, TAPT1, TBXAS1, TCP11L2, TFG, TGFBR1, TLCD2, TM2D2, TMTC1, TMX1, TOM1, TP53INP1, TRAM1, TRIM7, TRIM9, TRMT10B, TTC16, TTC9C, TTLL12, TUBB4A, TUBGCP3, TWIST2, TYW2, UBE2D1, UBE2Q2, UFL1, UNC119B, VASH1, XPNPEP3, ZBTB38, ZC3H18, ZFP57, ZMIZ2, ZNF142, ZNF239, ZNF283, ZNF34, ZNF577, ZNF649, ZNF74
Column: ijmsv22p1344s7.xlsx-PAH_Whole_Blood_GTEx_V8_smr-probeID; ijmsv22p1344s7.xlsx-PAH_Whole_Blood_GTEx_V8_smr-Gene

Genes (460): ABCB9, ABHD15, ACOT7, ACOX3, ACP1, ACSS2, ACVR1B, ADAM17, ADAMTSL4, ADCK1, ADD3, ADGRG3, ADO, ADORA2A, ADORA3, AEN, AFAP1, AGAP3, ALG11, ANKH, ANKRD27, ANO9, ANXA2, AP1B1, AP1M1, AP2M1, APH1B, APMAP, APOBEC3C, ARHGAP10, ARHGAP25, ARL16, ARL6IP4, ARRDC3, ASF1A, ATF4, ATOSA, ATP5PD, ATP7B, ATP8B4, ATXN3, AVIL, AXIN1, B3GALNT1, BCCIP, BCL2L11, BCL9, BKGD, BLMH, BORCS7, BTBD10, BUD23, C1QB, C2orf42, CA8, CACNA2D3, CALU, CARM1, CARMIL1, CBLB, CCDC15, CCDC32, CCDC77, CCDC88B, CCM2, CCNJL, CCR4, CCR6, CD160, CD226, CD247, CD68, CD83, CD84, CDIP1, CELSR3, CEP68, CERS2, CGAS, CGGBP1, CHCHD5, CIPC, CLTB, CMTM6, COG5, COMMD2, COMMD8, COX17, CREBRF, CRELD1, CRLF3, CRLS1, CRTAP, CST7, CSTA, CTSC, CTSH, CTSL, CTSS, CWF19L1, CX3CR1, CXCR1, CYBC1, CYTH1, DCAF7, DEMA1, DENND1A, DGKQ, DHRS11, DHRS9, DHX32, DKK3, DNAJB14, DNAJB5, DPP3, DRD4, DSE, DSTN, DUSP3, DYNC1LI1, DYSF, E2F4, ECE2, EDEM2, EED, EEF1AKMT3, EIF2B1, EIF5, ELMO1, ELMO3, ENO1, ENTPD4, EPOR, ERAP1, ERMP1, ETFDH, ETV7, FAM177A1, FAM234A, FCGR2B, FCHO1, FCRL2, FCRL3, FCRL5, FCRL6, FIRRM, G3BP2, GALK2, GDPD3, GGNBP2, GGPS1, GIT1, GLB1, GLDC, GLRX, GMIP, GNAI3, GNL3, GPATCH1, GPBAR1, GPR137, GPR65, GRB2, GRWD1, GSK3B, GTF2H1, H2AZ1, HAL, HAPSTR1, HBM, HBP1, HDGFL3, HEATR5B, HEXD, HIKESHI, HLA-F, HPGD, HRAS, HSD17B11, HSD17B13, ICE2, ID2, IFNGR2, IFNLR1, IFT27, IFT38, IGFBP7, IK, IKBKE, IL12RB1, IL7R, IMP4, ING5, INTS4, INTS6, IRAK1BP1, IRF7, ISG20, ITGA2, ITGB3, JKAMP, KCNE1, KCNJ15, KCNMB1, KCTD20, KDM5A, KHK, KIAA0232, KIAA1143, KIFAP3, KLF12, L3MBTL3, LAP3, LAPTM5, LBH, LBR, LCAT, LGALS2, LGSN, LIN52, LPIN2, LRBA, LRP3, LRRC37A2, LYAR, MADD, MALT1, MAP1LC3A, MAP2K1, MAP3K5, MAP3K8, MARCHF2, MARS2, MCFD2, MCM6, MED17, MED19, MEI1, METTL18, MINK1, MMEL1, MON1B, MPHOSPH9, MPV17L2, MRPL35, MRPS16, MRPS33, MSMP, MTFP1, MTMR6, MTO1, MXD1, MYL6, MYO19, N4BP2L2, NAA38, NAAA, NCOA7, NEBL, NELFE, NFATC3, NFKB1, NFXL1, NKAPD1, NLRC4, NMT1, NPC1, NPIPB3, NPL, NR1D2, NR1H3, NRBP1, NT5DC2, NUCKS1, NVL, OAS1, OAS3, OGFOD1, OLFM1, OSBPL1A, P2RX4, PCID2, PCM1, PDE1B, PDHX, PEX2, PFDN1, PFN2, PHACTR1, PHGDH, PHOSPHO1, PINK1, PLA2G15, PLCG2, PLCL1, PLEKHF2, PLPBP, PLPPR2, PM20D1, PML, PNKD, PNPLA8, POLR1C, POLR2C, POLR2D, POLR2J2, POP7, PPHLN1, PPP1R14A, PPP1R1B, PPP2R3C, PPP4R1, PRDX6, PRKD2, PRMT6, PRPSAP2, PRR13, PRUNE2, PSD4, PSEN1, PSMB7, PTK2B, PYROXD1, RAB31, RAB38, RALGPS1, RCL1, RECQL, REPIN1, RERE, RESF1, RIOK3, RIPOR1, RMDN1, RNASEL, RNF10, RNF13, RNF185, RNFT1, RNH1, RNPEP, ROCK2, RPAP3, RPL21, RPN2, RPS10, RPS26, RPSA, RTN4IP1, RUBCNL, RWDD2A, SAAL1, SAPCD2, SAT2, SBNO1, SERBP1, SGSM2, SIVA1, SKAP1, SKP2, SLC11A2, SLC12A9, SLC20A1, SLC24A3, SLC25A11, SLC25A26, SLC25A37, SLC26A6, SLC27A1, SLC35A5, SLC36A1, SLC45A3, SLC45A4, SMARCE1, SMN1, SOD2, SOFU1, SP1, SPCS1, SPPL3, SPTBN1, SQSTM1, SRP9, SRSF3, SSH2, ST3GAL6, STIM2, STOML1, SUOX, SURF6, SUSD6, SYN2, SYNGR1, SYTL1, TAGAP, TANGO2, TCAIM, TDG, TDRKH, TES, TFAM, TFB1M, TGM3, THOC5, TIA1, TLK1, TLR4, TMEM205, TMEM25, TMEM268, TMEM86B, TMX2, TNFSF13, TOMM40L, TPCN2, TRAPPC14, TRAPPC2, TRIM44, TRMT2A, TRPC4AP, TSFM, TSPAN3, TSPAN31, TYK2, UAP1L1, UBA6, UBE2J1, UBE2L3, UGCG, UPB1, UROS, VAV3, VMA22, WDFY1, WDR4, WDR55, XPNPEP1, XRN2, ZBTB49, ZC2HC1A, ZC3HAV1, ZDHHC19, ZFP14, ZFP82, ZFYVE26, ZKSCAN4, ZNF132, ZNF318, ZNF383, ZNF417, ZNF470, ZNF502, ZNF565, ZNF573, ZNF585A, ZNF654, ZNF830, ZNF85, ZNF880, ZSCAN16
Column: ijmsv22p1344s7.xlsx-PBC_CAGE_smr-Gene

Genes (894): AAMP, AANAT, ABCB9, ABCG1, ABHD1, ABHD18, ABO, ACAD10, ACADS, ACAP3, ACTA2, ACTG1, ACVR1B, ACYP1, ADAM17, ADAMTSL4, ADCK1, ADD3, ADGRG3, ADORA2A, ADPRM, ADSS2, AEN, AFAP1, AGAP3, AGBL2, AGBL5, AGFG2, AIFM3, AKT3, ALG11, AMN, ANKRD26, ANKRD27, ANKRD44, ANKRD65, ANO9, ANP32B, ANXA2, AP1B1, AP1M1, AP2M1, APIP, APMAP, APOBEC3C, ARAP1, ARCN1, ARF5, ARHGAP10, ARHGEF11, ARL13B, ARL6IP4, ARL6IP6, ARMC8, ARPC2, ARPP19, ASF1A, ATAD5, ATF4, ATF7IP, ATG16L1, ATG3, ATG5, ATOSA, ATP10A, ATP1B1, ATP5PD, ATRIP, AVIL, AXIN1, B3GALNT1, B4GALNT4, B4GALT5, BAG4, BAHD1, BBIP1, BBS7, BCCIP, BCL2L11, BCL2L14, BCL7B, BCL9, BIN2, BLMH, BLOC1S2, BORCS6, BORCS7, BTG2, BTN3A2, BUD13, C17orf107, C1QB, C1orf122, C1orf216, C1orf74, C20orf203, C6orf47, CA8, CALU, CAMK4, CAMTA2, CANT1, CAPN2, CARM1, CARMIL2, CASD1, CASP10, CBLB, CC2D2A, CCDC107, CCDC116, CCDC159, CCDC180, CCDC32, CCDC47, CCDC77, CCDC88B, CCM2, CCNJL, CCNT2, CCR4, CCR6, CCR8, CD226, CD274, CD58, CD68, CD79B, CD84, CDC37L1, CDK18, CDK5R1, CDK5RAP1, CDKAL1, CDKN2A, CEBPG, CEBPZ, CEP85L, CERT1, CFAP68, CFAP70, CFAP99, CHAF1A, CHI3L1, CHKB, CHMP3, CHRNE, CHST14, CIPC, CLCN2, CMTM6, CMTM8, CNGA1, CNOT2, COG2, COG5, COL4A2, COMMD2, COMMD8, COPRS, COPS7B, CORIN, CORO1A, CORO6, COX17, CPSF3, CPTP, CRACR2B, CRAMP1, CREBRF, CRELD1, CREM, CRKL, CRLF3, CSNK2A1, CST7, CSTA, CTNND1, CTSC, CTTN, CUEDC2, CUL2, CWF19L1, CYTH2, CYTH3, CYTIP, DCTPP1, DDHD2, DDX17, DDX28, DDX42, DENND1A, DENND6B, DGKH, DGKQ, DHFR2, DHRS7, DHRS9, DHX16, DHX32, DIPK1A, DISP2, DKK3, DNAJC21, DNAJC30, DNAJC9, DNASE1, DOCK6, DOK6, DPP3, DPP4, DPY30, DRC7, DSE, DSTN, DUSP16, DUSP3, DYNC1I1, DYNC1LI1, DYNC2I1, DYNLL1, DYRK1B, DYSF, DZANK1, EAPP, ECD, EDEM2, EDN1, EED, EEF1A1, EEF1AKMT3, EFCAB13, EIF2AK3, EIF2B1, EIF2B3, EIF2B5, EIF5, ELF1, ELF3, ELMO3, ELOA, EMC10, EMILIN2, ENDOU, ENO1, EPB41, EPOR, ERBB3, ESYT1, ETV7, EXOC2, EXOSC9, F10, FAIM2, FAM149B1, FAM184B, FAM193A, FAM194C, FAM229A, FAM234A, FAM32A, FANCE, FAS, FBXO40, FCGR2B, FCHO1, FCHSD1, FCRL1, FCRL3, FCRL6, FHIP1A, FIRRM, FITM2, FOS, FPR3, FTCD, FTSJ3, FUZ, FZD5, GABPB1, GADD45B, GAL3ST4, GARIN1A, GAS2L1, GATAD2B, GDF11, GDPD3, GFOD1, GGPS1, GGT7, GH1, GINS2, GIT1, GLB1, GLDC, GLRX, GLT8D1, GMIP, GNAI3, GNAO1, GNL1, GNL3, GNPTAB, GORASP2, GOT2, GP1BA, GPBAR1, GPC2, GPR135, GPR25, GPR3, GPR65, GPR83, GPR85, GRN, GRWD1, GSK3B, GTF2E1, GTF2H1, GTF2IRD2B, GTPBP8, GTSF1L, GUK1, H2AZ1, HACL2, HARS2, HAS1, HBEGF, HBP1, HBQ1, HDAC3, HDDC3, HEATR1, HEATR5B, HEMK2, HERC4, HERC6, HIGD1B, HIKESHI, HIVEP3, HMOX2, HNRNPF, HNRNPLL, HRAS, HSPA6, HSPH1, IARS1, IBTK, ICE2, IDH1, IFI35, IFNG, IFNGR2, IFT46, IFT54, IK, IL12A, IL15, IL1B, IL24, IL2RB, IL6R, IL7, ILF3, IMP4, IMPG2, INAFM2, INAVA, INCA1, INF2, INSIG2, INTS11, INTS4, INTS6, IRAK1BP1, ISG20, ITGA2, ITGAL, ITIH2, JAK1, JAM2, JKAMP, JOSD1, JOSD2, KCNJ11, KCNJ15, KCNQ4, KCTD11, KCTD13, KCTD20, KDM4B, KDM5A, KHK, KIAA0232, KIAA1143, KIF1C, KIF21B, KLF12, KLHL20, KMT5A, KPNA1, KPNB1, L3HYPDH, L3MBTL3, LAMTOR3, LAPTM5, LARP4B, LBR, LCAT, LETMD1, LGALS2, LGSN, LMAN1, LMAN2, LMTK2, LMTK3, LNP1, LPGAT1, LPIN2, LRBA, LRRC32, LRRC37A2, LRRC61, LSM2, LUC7L, LURAP1L, LY6G6C, LYST, MACIR, MAF, MALT1, MAP1LC3A, MAP2K1, MAP3K10, MAP3K3, MAP3K5, MAP3K6, MAPK3, MARCHF2, MARCHF9, MARS2, MAST3, MASTL, MCM6, MCPH1, MDN1, MECR, MED12L, MED19, MED28, METTL1, METTL18, MIF4GD, MINK1, MPHOSPH9, MPP2, MRPL20, MRPL35, MRPS16, MRPS33, MTF1, MTFP1, MTG1, MTG2, MTO1, MXD1, MYB, MYBL2, MYC, MYH7B, MYL6, MYO16, MYO9B, NAAA, NCF2, NCK2, NCOA3, NCOA6, NDFIP1, NDUFA13, NDUFA2, NDUFAF7, NDUFS4, NEB, NEBL, NEK3, NEK4, NEK9, NFATC1, NFATC3, NFX1, NFXL1, NHERF1, NLRC3, NLRC4, NMD3, NMRAL1, NMT1, NPAT, NPC1, NPEPPS, NPIPB12, NPL, NPTX1, NR3C2, NRF1, NSMCE2, NT5DC2, NT5DC4, NUCKS1, NUDT13, NUDT14, NUDT16L1, NUDT22, NVL, OAS1, OAS3, OAZ3, OGFOD1, OGFOD2, OR10AD1, OSBPL1A, OSBPL2, OTX1, P2RX4, P2RY12, P4HA1, PAK4, PANX1, PATZ1, PBX4, PBXIP1, PCDH12, PCM1, PCSK7, PDCD1LG2, PDCD4, PDCD6, PDE4A, PDE6D, PDHX, PEAR1, PELI3, PEX11A, PEX2, PFAS, PFDN1, PFN1, PGBD1, PGLYRP2, PHETA1, PHF1, PHGDH, PHIP, PHOSPHO1, PIDD1, PIGH, PIGS, PIGU, PIK3IP1, PILRA, PLA2G15, PLAAT1, PLAC8, PLCG2, PLCL1, PLD4, PLEKHF2, PLPBP, PLPPR2, PM20D1, PML, PMVK, PNKD, PNMA2, POLB, POLR1C, POLR2C, POP7, PPARD, PPFIBP1, PPM1A, PPP1R11, PPP1R14A, PPP2R3C, PPP2R5E, PPP4R1, PPP6R1, PRKCE, PRKD1, PRMT6, PROCA1, PROSER2, PROSER3, PRPF40A, PRPSAP2, PRR13, PRSS35, PRUNE2, PSD4, PSMB7, PSTPIP1, PTBP3, PTDSS2, PTGER4, PTOV1, PTP4A3, PTPN18, PTPRS, PVRIG, PXMP4, PYROXD1, QNG1, QTMAN, RAB24, RAB38, RAB3D, RAB3GAP2, RAB3IP, RABL3, RAD50, RAD51, RALGPS1, RAPGEFL1, RASGRP1, RASL10A, RCL1, RCN1, REELD1, REPIN1, RERE, REST, RGS14, RHOF, RHOH, RHOU, RHPN1, RIBC2, RIGI, RILPL2, RIPK4, RMDN1, RMP64, RNASEL, RNF13, RNF146, RNF19A, RNF215, RNF41, RNF5, RNFT1, RNH1, RNLS, RO60, RORA, RORC, RPH3AL, RPL21, RPP21, RPS10, RPS26, RPSA, RRBP1, RSPRY1, RTN4IP1, RTN4R, RUBCNL, RUNDC3A, RUNX3, S1PR5, SAAL1, SACK1G, SANBR, SAPCD2, SAT2, SBF1, SCMH1, SCN4A, SCRN2, SDAD1, SEC14L1, SEMA4D, SEPHS2, SEPTIN1, SEPTIN2, SERPINE1, SGSH, SGSM2, SH2B3, SHC1, SHE, SIK2, SIRPB2, SIRPG, SIVA1, SKP2, SLC11A2, SLC12A4, SLC12A9, SLC19A1, SLC20A1, SLC24A3, SLC25A11, SLC25A25, SLC25A35, SLC25A36, SLC25A37, SLC25A39, SLC25A42, SLC25A51, SLC27A1, SLC30A7, SLC35A5, SLC38A12, SLC39A13, SLC41A1, SLC45A4, SLC7A5, SLC8A3, SLMAP, SMARCC1, SMARCC2, SMARCE1, SMC1B, SMIM34, SMURF1, SNRNP35, SNW1, SOFU1, SOS1, SP1, SPACA6, SPAG17, SPAG8, SPAST, SPATA2, SPCS1, SPDYE2B, SPSB1, SPTBN1, SRF, SRSF3, SRSF4, SSH3, ST3GAL6, STK38, STOML1, STX1A, SUGP1, SUN2, SUOX, SURF4, SUZ12, SWSAP1, SYDE1, TAB1, TACR2, TADA1, TAF4B, TAFA1, TAGLN, TARBP2, TAS1R3, TBC1D10C, TBC1D5, TBX6, TDG, TDRD12, TDRD7, TDRKH, TECTA, TES, TFAM, TGFA, THEMIS, THOC5, TIA1, TLE1, TLR4, TMBIM1, TMCC3, TMED2, TMEM120B, TMEM205, TMEM220, TMEM42, TMEM50B, TMEM68, TMEM9, TMEM94, TMIGD3, TMOD2, TMOD3, TMPRSS6, TNFSF10, TNFSF12, TNIP2, TNIP3, TOMM22, TOMM40L, TOP1MT, TP53I13, TP53INP2, TPBG, TPK1, TRAFD1, TRAPPC14, TRAPPC6B, TRIM40, TRIM44, TRNP1, TSFM, TSPAN10, TSPAN16, TSPAN3, TSPAN31, TSSK6, TTC14, TTC34, TTL, TYMP, U2AF1, UAP1L1, UBAP1, UBE2D1, UBE2G1, UBE2J1, UBE2L3, UBE2O, UBQLN4, UBR2, UBXN4, UGCG, UPB1, UROS, USE1, USP12, UTP11, UTS2B, VMA22, VPS13A, WASF2, WASHC5, WDR4, WDR55, WDR83, WNT11, XPNPEP1, XRN2, YIPF2, YJEFN3, YME1L1, ZBTB1, ZBTB32, ZBTB34, ZBTB7A, ZC2HC1A, ZC3HAV1L, ZDHHC24, ZFP14, ZFP28, ZFP90, ZFYVE28, ZKSCAN4, ZMIZ1, ZNF107, ZNF132, ZNF197, ZNF304, ZNF311, ZNF383, ZNF44, ZNF470, ZNF501, ZNF502, ZNF519, ZNF551, ZNF565, ZNF568, ZNF573, ZNF583, ZNF585A, ZNF607, ZNF638, ZNF667, ZNF71, ZNF740, ZNF76, ZNF766, ZNF771, ZNF814, ZNF835, ZNF85, ZNF875
Column: ijmsv22p1344s7.xlsx-PBC_eQTLGen_smr-probeID

Paper: PMC11898843 (part 5 of 7)
